Paper: PMC10688095
Gene lists read by software from the paper's tables and supplementary files (Rummagene). Names were converted to human gene symbols, whatever the organism studied; row order is not kept.

Column: 13073_2023_1258_MOESM6_ESM.xlsx-Table_S5-Unnamed_1
Caption: observed in individuals with biallelic variants in DLD, SDHA, SDHB, and SDHD (Additional file **6**)  Additional file 6: Table S5. Enzymes and their associated disorders and mode of inheritance in Tricarboxylic acid cycle (TCA cycle) pathway
Genes (27): ACLY, DLD, SDHB, SUCLA2, OGDH, IDH3B, MDH1, SDHA, MDH2, CS, ME3, IDH2, SDHD, IDH1, ME2, FH, IDH3A, IDH3G, ME1, ACO2, GOT2, ACO1, SDHC, DLST, GOT1, SUCLG2, SUCLG1
